Paper: PMC9371249
Source: Rummagene, which extracts columns of genes from supplementary tables. Genes are given as human symbols even where the study used another organism, and not in the table's order.

Column: polymers-14-03132.nxml--Mix
Caption: 90 days of casting at 140 kg/cm2 per minute loading rate until they failed. **Table 3**  Mix proportion of GPCNaOH(kg/m3)G0G1G2G3G4G5G6G7G8G9G10G11
Genes (7): CLIC1, GPANK1, MSH5, C6orf47, PRB3, BAG6, WHR1
